Paper: PMC11208564
Source: Rummagene, which extracts columns of genes from supplementary tables. Genes are given as human symbols even where the study used another organism, and not in the table's order.

Column: 41597_2024_Article_3538.nxml-Table_2-Drug_Name
Genes (9): FOLR3 MGMT DGKA HMGB1 APP FN1 GPER1 PLOD2 BIRC5
